Paper: PMC8069629
Gene lists read by software from the paper's tables and supplementary files (Rummagene). Names were converted to human gene symbols, whatever the organism studied; row order is not kept.

Column: healthcare-09-00449.nxml--Unnamed_0
Caption: **Table 1**  Results of the analysis of variance for main effects (Group and Measurement), and interaction (Group x Measurement) with effect size values (η2)BMBMIBFENDPGTCHDLLDLTG
Genes (5): CFB ENG HSD11B1 JUP TG
